Paper: PMC9544680
Gene lists read by software from the paper's tables and supplementary files (Rummagene). Names were converted to human gene symbols, whatever the organism studied; row order is not kept.

Column: AGE-53-640.nxml--Protein_affected; AGE-53-640-s001.xlsx-missenseSNPs-Unnamed_2
Caption: of the impact of the SNP and in the context of specific virus response, **7**  SNPs of interest correlating with resistance or susceptibility against more than one virusIL10RBIFNAR1IFNGR2IFNLR1JAK1IFNβIFNAR2TYK2STAT1
Genes (10): IFNAR1, IFNAR2, IFNGR1, IFNGR2, IFNLR1, IL10RB, IRF9, JAK1, STAT1, TYK2

Column: AGE-53-640-s001.xlsx-mRNAstructureAlteringSNPs-Unnamed_3
Caption: could be related to susceptibility. The arguments for these can be found in Table **S3**  Table S3  Click here for additional data file
Genes (8): IFNAR1, IFNAR2, IFNGR1, IFNGR2, IFNK, IFNLR1, IL10RB, JAK1
